Paper: PMC9428724
Source: Rummagene, which extracts columns of genes from supplementary tables. Genes are given as human symbols even where the study used another organism, and not in the table's order.

Column: DataSheet_1.xlsx-Sheet1-Unnamed_6
Caption: 7 corresponded to flavonoids, coumarins, diterpenoids, lignans, and volatile oils and other ingredients, respectively (**Supplementary 1**)  Click here for additional data file
Genes (743): SARNP, CKM, MMAB, NUP153, STAMBPL1, ETF1, DTYMK, ZIC3, NFAT5, TNFRSF1A, CCND1, SPON1, MAP2K2, NUDT9, SERPINB5, SYN3, HBP1, RAB7A, THRB, CPM, EIF4G1, KIF11, RIGI, HSD17B4, NR3C2, CTH, NMT1, ACADM, TNPO1, HDAC6, VEGFB, SYT7, CPSF4, HUWE1, CAPN9, FAP, PTPRN, KMT2A, EIF2S1, SEC23A, SULT1C2, GALK2, PPCS, SEC13, CCL20, PSMD4, APBB1, SPEN, MAP3K3, S100A6, ACVR2B, GLYR1, VPREB1, CLIC4, SATB2, CFTR, TNFRSF12A, HGD, PCCA, DOK2, ZMYM5, BCL9, CHKB, STARD3, RADIL, NXT1, CRABP2, GDA, HSPA6, PPP1CB, CUL5, REPS2, STARD5, RRP8, ZBTB43, GRK6, MAOA, FLI1, EPHA3, ECH1, NDST1, ACD, PPARA, ITPKC, CHAT, CAMK4, FGF1, BCHE, HMOX1, HBB, SF3B6, PA2G4, KIR2DL1, ALKBH2, HCK, DICER1, CHN2, SCMH1, MEMO1, ZRANB2, DGKA, TASP1, PPP2R1A, ARHGEF1, F13A1, GGH, RPGRIP1L, HMOX2, NOTCH2, EMILIN1, KIF22, GSR, UPF3B, DRAP1, XRCC6, C3, ZBTB16, CALML3, TJP1, TLR1, HRAS, RAB31, CLPP, CDC14B, GAN, AMY1B, RPSA, TP73, MVD, DPYS, HLA-DRB1, TRIP4, ZFP64, LIFR, PAPSS2, APBA3, MEPCE, C5, SKI, SACS, DLG5, NAE1, GTF2F2, FABP7, CUEDC1, BCAT1, HNRNPC, GTF2I, POLR2H, FUT8, ALK, CTSD, TBX3, TUBG1, UEVLD, DHPS, RHOC, ECE1, TOM1, GSN, LRBA, LPA, HDAC8, HASPIN, NUCLEOLIN, HDAC7, NT5C3A, LSS, PCSK9, KPNB1, DLAT, CUL1, TRIO, ZEB2, CNP, RNF24, KIRREL3, LIMK2, SERPINC1, MUC1, C8A, DNMT1, MUTYH, ARHGEF12, TOP2A, ARSA, HSD17B1, CSDE1, PAX6, USP14, ADH1C, SNF8, RARG, HBEGF, GSS, NELFE, CTNNB1, PDCD4, SUMF1, ACADVL, NR1D2, CD1B, PRDM2, ZHX3, SRSF8, ACAD11, RGS18, BTK, PNLIPRP2, GCDH, NAF1, IRAK4, PNPO, NDC80, FOLH1, ZFAND2B, NUDT18, SEC24C, DDX50, LYSMD1, PRPS1, CPB2, MVK, USF1, PMM1, C1QBP, ALDH18A1, CANX, MAN1B1, CCNT2, ZFP36L2, HDLBP, PDE4D, APP, AKR1C4, LIG1, SAMHD1, ACBD6, PDLIM1, DAAM1, HTATIP2, SH3BGRL, CYLD, SULT1B1, NCBP1, RBKS, RPA3, SIRT3, RIMS2, COL20A1, MARK1, CDKN1B, ARF6, ZFP28, LIPF, HHEX, AZGP1, GZMB, PARP12, PLEK, ANK1, ZSWIM2, TDRD3, INSR, R3HDM2, HEXA, IQGAP1, EIF2AK2, CTSE, BMPR2, DMD, EFNA1, MTRR, TOP1, PTBP1, PLS3, PDHX, E2F1, ECHS1, PATJ, RBP5, DBT, CELF4, SCO2, TLL1, RXRG, PRKCQ, RGS12, PRKD2, GSTP1, TERF2, CAPG, RGS6, MMP16, GBP1, CANT1, S100P, ARFGAP3, CYP7A1, RAP1GAP, SENP7, PUS10, NAT1, COMTD1, GPX3, CDK2, GALNT10, MAGEA4, HMBS, EPB41L3, TRIM21, MMP1, RBP7, CYP2E1, CTSB, IDE, AOC3, DAPP1, ANG, CDCA8, ARSB, OTC, GSTM2, PDK3, AXIN1, PDPK1, SULT2A1, RHOQ, CTDSP2, SYNCRIP, CACNA1C, PRPSAP2, ANXA8, DMC1, CLK1, ACAT2, PTPRF, ZNF347, PRKCG, GPD1L, ACY1, ARL2, MMP2, HSD17B11, POT1, PAFAH1B2, WARS1, CUX2, FLNB, CAT, IVD, CD3E, RAB9B, PTPRM, VAV3, NCAM1, ASAP1, FOXM1, SH3YL1, SETMAR, PABPC1, CDK5R1, HMGB3, CD28, PEPD, FABP2, S100A8, HECTD1, NMRAL1, CUTA, DPP4, MMP3, ANXA1, UROD, FIS1, B2M, VWF, EZR, NUCB1, WBP4, DTD1, SF1, SH3GL2, CSNK1G1, PRDX6, CST3, RAB6A, MAP2K6, ACBD7, SNX9, ERCC4, FCGR2A, PPARG, RBM12, DEK, FIGNL1, HIBCH, HK2, PAX5, NHERF4, USP19, ME2, FKBP4, DAPK3, LTF, PHF3, BLVRA, CNTN2, PTPRD, ACO1, CYP2R1, AQP5, ZNF692, PDK2, TTR, UNC45A, SLC30A9, ARHGAP5, CST7, CPB1, TBC1D14, ATIC, RNF31, ADAM17, HSD11B1, BLVRB, OLA1, THTPA, CAMK2A, PSIP1, MDH2, CLCN5, MAOB, HOXB1, CISD1, MAPK9, GSTT2B, SH2B2, ABLIM2, ADSL, VEGFA, TNNC1, CASK, ALOX12, VRK2, IL10, SERPING1, IGFBP1, MMP9, MTMR2, TRAF4, IQUB, SKP1, ITK, UTRN, UAP1, VPS26A, TGM2, NUDT5, HAT1, MAPRE3, ANXA3, EPHA5, NCF1, ZNF462, CEL, GRK2, APEX1, PGC, CRYM, TIMM9, DOCK9, CDK7, NCF2, EP300, SMAD1, STAP1, MEX3D, RUNX1T1, PTPN14, PEX5, GSTM4, GGPS1, IGF1R, GAD2, AK1, PANK1, POLR3F, MERTK, RFPL4A, CENPB, GALK1, CRKL, ESRRG, RAN, SKP2, HNRNPA1, GADD45A, HPD, TNK2, DNAJB8, KLF10, GART, BLMH, HMGCS1, EPN1, WEE1, MAGI1, OXSR1, DLG3, NR1I3, ABL2, HAO1, DDB1, HOXB13, RAB26, SMARCA4, KYNU, NAGK, ECHDC3, TPK1, NCOA3, PLA2G2A, PDE7A, PNP, MTAP, ERBB4, IFNGR1, RAC1, VAV2, CACYBP, PAX8, BRDT, AASDHPPT, GRB14, RNF8, RBM41, PARN, TAF4, RIMBP2, SMAP1, CITED2, SDK2, GAREM1, DSG2, KLK1, SUMF2, UBE2I, HNF4G, TGM3, RHCG, RBCK1, PNLIP, SNRPA, CCL26, CLIC2, DSP, STK16, ZKSCAN5, GTF2E1, HNRNPR, FHIT, CHID1, MKI67, SNU13, ZBTB21, RANBP2, GZMK, GMPS, FES, MS4A1, C2, UCK2, RPA1, PES1, PTPRJ, MECR, IMPDH2, MID1, NF2, SUB1, EPHB2, PTPN13, GALM, GFPT1, KIF3B, ARHGAP11A, PDCD11, LIN28A, FH, PNLIPRP1, TAGLN2, BARX1, PYGL, TLE1, BACE2, PTGIS, SYT17, PPP1R9A, MDM2, MPDZ, CAPS, PCNA, ITPK1, ESR2, MMP14, GMPR2, MAPKAPK2, EFHC2, RXRB, METTL16, NAB1, RUVBL1, TARDBP, FXR2, ELF5, SEMA4D, MORF4L1, ZC3H4, KDR, IMPDH1, TAF13, SORD, CETN2, MEF2A, PRPSAP1, LARS1, CA6, NUP98, NHERF2, TCN2, TCERG1, SOD2, CBL, SAT2, BIRC5, TP53, EIF4A1, VPS4B, BCAT2, HSP90AA1, GINS1, ALAD, NOTCH1, GLRB, NOS2, BCKDHA, ERI1, SULT1E1, SULT1C4, ANP32B, RBM22, ACAD8, RPS3, HNRNPH2, PDE3B, ASS1, MPO, MAPK6, SRGAP2, XPO1, RAC3, DLC1, EIF2B1, TRIP10, BDH2, NMRK1, ST18, CD38, MAD2L1, RAD23B, RARB, SMS, MAGI2, SMG7, CENPE, IGF2BP3, CCNE1, RBM23, AR, ACADS, NUP214, DHRS1, EXOSC9, TAB1, SUOX, COBLL1, RRM1, SRM, PC, GC, ANXA6, DFFA, MYSM1, ESR1, HFE, MYNN, GTF2B, AMD1, ALB, RND1, PRDM4, PRKCB, RORA, MATK, F2, NSMCE2, SRSF1, YARS1, CDC42, MASP2, TRAPPC6B, CP, ESRRB, ARHGAP21, POU2F1, ALDOB, AKR1B1, UBE2F, ACAT1, ACACB, BRD7, ARHGEF7, IL10RA, RCHY1, S100A12, RWDD3, ASL, CD1A, ERBB2, THPO, USH1C, CPSF3, PMVK, PCTP, POLB, THBS1, EIF5A, STRBP, IL6ST, CLIC1, SULT1A1, PIP4K2C

Column: DataSheet_9.xlsx-Sheet1-Unnamed_1; DataSheet_9.xlsx-Sheet1-Unnamed_2
Caption: nodes represented more important genes and pathways in the network. Among them, HRAS, PRKCB, MAPK**9**  Click here for additional data file
Genes (86): MDM2, NOS2, THBS1, EIF2S1, MAPKAPK2, SKP2, TRAF4, S100A8, SOD2, GZMB, CDK7, RCHY1, WEE1, CCNE1, CDK2, MMP14, ESR1, CTSD, CAMK4, RAP1GAP, IRAK4, PRKCG, SERPINB5, AXIN1, ARHGAP5, CCL20, CCND1, MMP9, PRKCB, CTNNB1, EFNA1, MMP2, CBL, MMP1, NCOA3, HBEGF, E2F1, PTPN13, CDKN1B, CUL1, IL10, HK2, NOTCH1, MAP2K6, VEGFB, UBE2I, RXRB, HRAS, TNFRSF1A, HMOX1, FOXM1, BTK, GADD45A, PCNA, ERBB2, TP53, SRSF1, CACYBP, TP73, RAC1, IGF1R, VWF, BIRC5, RIGI, PRKD2, EP300, HSP90AA1, CALML3, CAMK2A, VEGFA, MAP2K2, ERBB4, FGF1, PRKCQ, INSR, MMP3, NOTCH2, CTSB, RXRG, CYLD, CDC42, MAPK6, KDR, MAPK9, PDPK1, CAT

Column: DataSheet_2.xlsx-Sheet1-Supplementary2_GBM_genes
Caption: Firstly, we merged the GBM-related disease targets obtained from the various databases (3,068 targets) (**Supplementary 2**)  Click here for additional data file
Genes (2435): LTBP3, PIGB, ACP1, PPME1, HMGCR, POLR2A, HDAC6, CEBPB, CHD1L, CHD5, HOXA11, WNT16, CXADR, F11R, DPP8, MTMR2, TERT, SUFU, PRMT5, TIMP2, DNM1L, ADCY10, PLEKHG5, ARPP19, ANKRD36B, RBBP4, FXYD3, KPNB1, ADAMTS4, ILK, IGF2BP1, VWF, IKBKB, GAPDH, PMS2, LTBP4, HDAC9, IRAK4, SLC1A2, CCDC88A, BMP8A, CALM1, AQP4, TSPAN8, KIAA1217, LMX1A, HDAC7, CCN3, DDR1, CYP2E1, MAMLD1, SSTR3, CELF1, MAPK6, LRP6, PDGFD, SKP2, AMOT, MIB1, OPRL1, BAMBI, GINS2, ADORA1, CNTNAP2, TRIM37, MAGI3, KIF2B, AQP1, CARD16, PHF19, HLF, CBX5, GRM5, HS6ST2, CD40, SELE, DTL, S100A6, ANPEP, RASA1, VRK1, RWDD3, CD86, BICRA, LRP8, PTPN11, SOS1, EFL1, GDF10, PTGIR, ADAM9, BCCIP, SMO, AGRN, LRRC37B, MAPK3, NT5E, SERPINE1, CYP4A11, DGKZ, FGF10, VCAM1, BDH2, CNP, CP, THY1, THPO, RPGRIP1L, TRPV4, ANXA7, ZEB1, DHFR, CDK5, TMPRSS11D, PSMC6, STUB1, ITGA6, ACHE, TNFSF13, AGK, TYMP, NTF3, LUC7L2, H2AC18, LIF, CRX, SPRED3, IGFBP6, NCR3LG1, NOTCH4, KAT2A, SRPK1, DDAH1, CAV1, ANGPT2, CDH5, F2, PRL, HDAC2, RNF135, ADCY5, PRNP, STAT5A, FOXD1, NAT2, MCL1, GAB2, TMEM167A, COP1, ITGAX, DPAGT1, IL4R, ARID4A, PTGS2, PROK1, RIPK1, MRPL13, HPRT1, PLA2G4C, UBE3C, TRIM11, NUCLEOLIN, PRDX6, GSK3A, RGCC, MAP2, SFRP2, FN1, DMBT1, SMPD1, NF1, PENK, UBD, CTTN, SPRED2, ETFA, IGF2R, CD164, CDK5RAP3, TFAP2A, TCF7, TNFRSF1A, MIA, IL33R, CYCS, PBK, ADAM17, MSN, NTRK2, RUNDC1, VCAN, PRKCB, IBSP, CD80, BNIP3, BMPR1B, LRIG1, RFX1, IL17D, YWHAB, FUBP1, L1CAM, HPD, PLAT, SLC1A1, UBP1, GHRH, HAPLN4, IRS1, BIRC2, SHOC2, SRC, COL18A1, ENPP3, GDF6, RBM5, CDK6, PLD1, CCL7, RALGDS, VANGL1, LRRN2, PIK3C2A, BIK, TUBB3, PIK3R2, SPRY3, PSAP, KCNMB1, SKA2, NKIRAS1, ERCC6, SLC6A16, GJB6, MYH2, PRKAR1A, RPL9, IL13RA2, P2RY12, GAS6, MCOLN2, ANKRD49, IFT46, MRAS, TELO2, TRAF2, MRPL23, CDH11, ACE, SIRT6, RAD17, CSF2RA, TRIM14, GRM3, DYRK2, FGF16, HJURP, UHRF1, RBL2, GLI4, P2RY1, STMN1, MEGF10, JAK1, CCNE1, MCM2, MRC1, PTTG1IP, LPAR6, CASP3, XRCC6, KCNN4, PTS, ELF1, ELMO1, HMOX1, TSC1, CCN1, MSH6, FANCD2, TET1, ADCY1, ERCC4, CD58, CCR6, GAB1, FAT1, CCNE2, IL3, E2F5, RUNX3, TAC1, TYK2, CDCA7L, STAT5B, SESN1, PTPRU, ACAP1, ACAT1, TLR2, REV3L, SLC5A8, BCAN, URGCP, FZD4, CREB1, TTK, CYP17A1, RPS6KB2, GLI3, WNK1, ABAT, ITGB4, RAD50, LGI2, MAPK8, EXT2, FAP, IFI30, RBBP8, NEDD4L, ITGA10, RASSF10, CD44, FOXO3, TREH, H3C3, CALCRL, LGI3, TWIST1, SMAD3, ACTL6A, ANGPT1, APOE, PRKG1, RAP2B, CDK2, GLS2, RPS6, SOX17, SP3, LMO2, IDH1, GNRHR, RAB43, GNAI1, HBP1, E2F4, CD8A, CAPS, GLI1, BTRC, WWC3, DLL3, CALML3, VEGFC, EIF3C, HAPLN1, COL17A1, TGIF1, NUMB, TRIM65, NRG4, WNK2, APOBEC3B, RAN, CRY2, ADORA2A, SST, SLC25A26, SPP1, CDK1, WEE1, SMARCA4, SLK, GAP43, TGFBR1, APP, KIAA1549, KCNJ11, LEFTY2, GSTM3, ADAM22, CALR, BBC3, CA9, TPM3, CNTFR, VHL, SPHK2, MCAM, ANKRD6, SLC22A1, SMYD3, PTPN12, H3-4, PTGDS, PGAM1, MUC15, AKT3, MAP2K6, FGF14, MN1, ADK, PDAP1, CLCN5, FZD7, CD81, ITGB6, CDH1, CHP1, FOCAD, CD9, MBD1, CHI3L1, SGCB, ADGRV1, COPRS, PLCB4, ROS1, PLTP, WNT7B, GRIA2, GADD45B, PDGFA, ETV5, EPS8, KAZALD1, SEPTIN7, EYA4, ATP1B2, PPP4C, NOS1, UGT1A1, C11orf65, SOX4, DACH1, ABL1, LETMD1, RAB21, IMPA1, DIRAS3, PLCG1, CRAT, WWTR1, ERCC2, TAP1, MATN3, SRD5A1, EIF4ENIF1, CRK, TFAM, GRIA1, APAF1, ASCL1, KANK1, EPAS1, BEX2, TIMP4, BCL6, RSF1, OPCML, HGF, PTPRZ1, IKBKE, FXR1, MAPK11, BMP3, TDO2, BIRC3, CCR1, TFDP2, IL12B, IL2, ENOPH1, ADAM11, HLA-F, FGF17, KPNA2, TIMD4, USP2, MAOA, DDIT3, MICB, HMGA2, CADM1, ERCC3, ARHGAP5, CEBPA, CD4, FBLN5, RSL24D1, CDKN1C, FGF6, CALCA, XIAP, GTPBP8, PIWIL2, ADGRL4, NOP53, RHOC, TMEFF2, TERF1, ARHGEF2, ALOX12, TCF7L2, WNT10B, TCF12, ILF2, TNFRSF19, CD1B, MSI1, SUSD6, P4HA1, LDHB, MCTS1, TP73, NFYC, TERF2IP, CALM2, LAMC2, MACC1, HDAC5, ITGAE, FYRD1, CDC42, RET, SPRED1, MT1E, KIF2A, BMP6, WWP2, SCHIP1, DCX, CCK, PDK4, BRCA1, F7, AZU1, RYK, PIK3R4, DIABLO, ATG7, IQANK1, RHOD, NBN, TIMP3, DUSP5, FBLIM1, MRC2, NCOR2, PSMD14, TFPI2, CLU, CYP2B6, HES5, ATP5MG, BTBD10, SPHKAP, HTR3A, CCND1, MMP13, ITGB7, P2RX7, SMARCC1, CLOCK, ASXL1, LOC107987478, XRCC2, SLC16A8, CD151, CYP2D6, ICAM3, KIT, ACTC1, PRKCA, ADAM33, CAB39, UBE2E1, SMARCB1, RTN4R, INA, CLDN5, BECN1, BOK, LIMS1, NFIA, MAP2K5, TACC3, TNFSF13B, LRIG2, KLHDC8A, ITK, PEG10, RB1CC1, RASSF1, CCL20, ANGPTL6, HOXD9, KIF7, FOXJ2, LPA, H2AX, XBP1, PKIB, BSG, USP7, MYC, MAP1B, CRIPTO, NRAS, GLO1, ISG20, STMN3, ERCC1, RBM17, SLC2A3, PRKCE, KREMEN1, AMOTL1, SEMA4B, CLDN25, CCL5, POU5F1B, B3GNT8, PMEL, DEK, BATF3, FGF7, FABP5, ABCB6, CDK7, RBL1, SNRNP25, GNRH2, PGF, CNR2, ADCY7, NOS3, MSH3, ERCC5, CDKN3, SPIN1, AURKA, EEF2K, MARK3, GMFB, GCH1, HMBS, REPIN1, YEATS4, LZTR1, NHERF2, WIF1, DKK1, CAMK4, FGFBP2, MBP, SLC7A5, SCUBE2, DCC, PTK2B, GREM1, NOTCH3, DDX5, ARL2, RPL18A, IL24, HOXB5, NDRG4, SLC67A1, GPR26, OPRD1, SDCBP, VTN, DAG1, ZFPM2, HERPUD1, CCNB1, ELOA2, PRKACA, CELF2, RSPO1, LEFTY1, S1PR1, UQCRC2, RBX1, ZNF326, TRAPPC4, KATNAL2, CHN2, COX5A, IGFBP2, HOXD10, CLIC1, MAP2K1, CALML6, MYCL, CCNH, IL9, CAMK2A, SMAD4, PMS1, PER1, GATA2, SPINT2, EPHB1, LATS2, MLANA, SHC2, BCAS3, ELN, HRAS, NDP, ARG1, SLC2A1, SHH, VGLL1, FGFR3, DRD1, HMGN5, IQGAP1, PPAT, NNMT, C2orf80, KRTAP10-1, ADCY9, HMMR, MMP16, PRKCD, DPP4, ATG13, RPS6KB1, BICRAL, CXCR2, HSP90AA1, ITGA4, ASMT, CYP4A22, OGG1, PER2, PBX3, SUV39H1, HOXA10, HTR6, LRP1B, RAP2A, DEPTOR, LGI4, TREM2, CST6, A1CF, FGF13, SLC22A3, AHSG, BMP10, PRKCQ, PEBP1, EPB41L3, SASH1, TRPV1, CHD6, MAGED4B, CRYAB, CAMK1G, MSR1, NFE2L2, SND1, NPTX2, LIG4, SPOP, BMP7, SPON1, ARHGAP35, OMG, POLK, MYCN, CASP9, HLA-G, IFI16, TSC22D1, TOP2A, FEN1, RCHY1, KIF3C, SLC2A5, BCAT1, PYGO2, MMP12, PNMA8A, OTUB1, BTC, CCN2, LAP3, TFRC, EFNA1, PPM1D, ZFTA, TIPE2, ECT2, VIM, LRP5, KLLN, CHPF, RAB38, CDH18, JAK3, ATRN, ATG12, FLT4, PIWIL4, MMP9, APOBEC1, CTU1, MAML2, SLC8A2, SLC3A2, APEH, DCLRE1C, SOX21, DNMT1, NPY4R, HAVCR2, NALF1, CCL2, GPIHBP1, PDGFRB, PCNP, ADGRE5, RAC1, H3C8, FGFR1, TRAF4, EML4, ZW10, MAPK9, KLRK1, ERBB4, PIK3CB, OPA1, MTA3, UBE2D1, WT1, PLCB1, HSPD1, S100B, SHBG, PROM1, USP28, SOD2, TF, KCNH2, TRIM3, NUMA1, CAMTA1, MTDH, STN1, STIP1, IL13RA1, PKP2, FASN, RARA, SIM2, PEX14, HLA-DQB1, PAWR, E2F2, GRB2, NGB, TLR3, EVI2B, RAB27B, SGK1, XDH, SHC1, CNTF, FOXQ1, MIF, WASL, HMGB1, CSF3, H3-3A, NACC1, LCK, ALOX5, TMEM97, MCM7, TKTL1, COL4A5, CAPG, APC, HPSE, TCF4, IFNA2, SLC20A1, NFKB1, TWF1, NANOG, FGL2, PCDHGA11, CD46, NICN1, GOPC, KRT75, EGFL7, NPRL2, EHD3, ZGPAT, SNAP25, ITGA2B, HDAC4, APELA, LACTB, PDE4A, DRD2, DCAF1, PTPRM, ADCY2, TCHP, BDNF, RNF41, CUL1, LITAF, CORO1C, S1PR2, TBP, KIF20A, PRKCI, EDNRA, H3C7, HTR1E, AKT2, PTPRK, DUSP1, YWHAZ, PLD2, GALNT2, MKI67, GLIPR1, ZIC5, TNFRSF10C, ID2, EGF, ADGRF1, FGF23, STYK1, PSPN, PPIL3, CD1E, TMEM45A, CACNA1B, TUBA1B, ABCC4, PLP2, RABEP1, DCT, HOXB13, CYP2D7, UBTF, RPN2, SLC12A5, HBEGF, RELB, GAS2, INS, SLC7A11, PSMC4, EPO, PLXNB3, CDK3, HINFP, CIITA, UTS2, JUN, SERPINB5, EFNB3, COL4A1, KRAS, GNAI2, CYP3A4, RASSF5, VTI1A, PLOD2, ITGA5, KDM1A, ARHGAP15, MUC1, IL4I1, PRKG2, PTGS1, DUSP19, ME2, FGF9, RPA1, RAB1A, PCBP2, FAN1, PTK2, PEA15, ELL2, IRF3, ANXA5, VAMP8, CCDC181, ATP23, ERBB3, NKX2-1, TEAD1, BRAF, SMC1A, SDHB, CTBP1, MGAT5, JAK2, WNT1, NUMBL, PSMB9, PFKFB3, RAD18, SPHK1, HSPA8, H3C10, TOP2B, CSF1, SKI, IQSEC3, PCDH9, SNED1, EGR1, TAX1BP3, KLF9, TRPC6, PAK4, SEMA3A, MAPK12, PDK2, SLC24A3, AGPS, MAD2L2, HSPB1, NELL2, SOX11, TNFSF12-TNFSF13, PRDX3, MDC1, S100A9, F2RL1, MTR, MAGEA2, TSPO, MPO, BMP5, UGT8, CLCN2, ITGA8, ZCCHC13, PREX2, PTEN, TNFRSF10B, CDH13, TRPM7, IFNB1, GRP, JARID2, TIMP1, UBR4, ATF4, AXL, ITGB8, GPC1, AEBP2, SLIT3, GLI2, SUZ12, NHERF1, BCL3, CD47, PML, BRD4, MEOX2, P4HB, FOXC1, TUNAR, TMSB15A, THEM4, EPHA2, ITGA9, ECRG4, BMF, COL9A1, CD27, SLC2A4RG, PLCG2, ZEB2, XRCC3, NUSAP1, FPR1, RIOK3, SOX9, TACR1, TBC1D7, CFLAR, PRKCG, USP39, EPRS1, ZBTB16, TGFB2, KDM6B, ABCD3, SERPINC1, DEPDC1, YY1, RASL10A, HS6ST1, KISS1, FGF12, GPR137, POT1, PCGF1, CAMK2B, SDHD, GRPR, PIN1, EZH2, FADD, RPRD1B, CISD2, HK1, MUTYH, NHEJ1, NTRK1, GPER1, SREBF1, MAPT, GJB1, IFI27, RPS20, TACC1, POLL, RBBP9, SACK1H, WWOX, OPRM1, CASP2, FBXW7, ROCK1, PTN, C1RL, ADA, MYNN, MERTK, EIF3D, HSDL2, SMARCA5, LOX, TNFRSF10A, FEZF1, CA10, PRRT2, ABCE1, B2M, CYBB, MAGED4, NCOR1, YTHDF3, IL1RAPL2, CHD4, NT5C3A, EBAG9, IGFBP3, HSPA4, DICER1, DEFB1, LPL, PLEKHO1, ABCC3, AMOTL2, MRPS2, IGF2BP3, ITGA1, EIF2S1, GPR153, RAF1, IAPP, HAS2, BABAM2, PLP1, MYD88, SLC16A1, H3C14, DERL1, MST1, RTEL1, A2ML1, TANK, MAPK1, ALK, SWAP70, STAT6, PRPS2, CCR2, PASD1, MRPS34, CHD1, KIF4A, KEAP1, HOXA6, PTCH1, CASTOR2, PHF20L1, WASF2, MYBL2, UHRF2, MAOB, TUG1, DCAF8, NDUFA13, QKI, ADGRG1, TPT1, SLC16A4, PPARG, KNG1, SNAI1, H3C11, EZR, TGFA, IPO7, RNF112, WDR11, TXN, IGF1R, OR6C3, SFRP1, CFAP276, CSNK2A1, RXRB, GDNF, CNEP1R1, ITGAD, MAP2K3, PFKFB4, AIFM2, PIBF1, CCL26, ST3GAL4, BMI1, CBX7, FAM76B, FANCB, ITGB5, BCL11B, NEFL, EDN2, AP1S2, GATM, RPL7A, IDO1, IL6ST, MAGEA3, OSGIN2, TNFRSF13B, MRPL12, SLC6A17, NUDT10, CTNNBIP1, SIRT1, SRMS, OXCT1, GOLPH3, FAS, GPC5, IFITM1, CRY1, ITGA3, SSTR2, RPA3, DKC1, PIK3CD, VPS11, ADSL, PIAS3, SH3GL3, MEN1, VDR, SIN3A, TLR4, GDF5, SAG, TKT, RICTOR, TRA2B, LHB, SLC9A1, CCND2, GPNMB, CASP6, GAS1, ARHGAP29, CXCR1, TEAD4, CD70, OLIG1, ESR2, FOXA1, CPEB4, TENT4B, GLS, PTPN13, NFKBIA, VLDLR, USF1, TEK, PIWIL1, PKM, FOXO1, PTTG1, MAPK7, PRKD2, GDF15, CTSD, DCN, EMP2, ADAP2, EIF2AK3, CD36, HVCN1, PRKCZ, MCM3, FREM2, POPDC3, MTSS1, GFI1B, RHOG, ITGAM, HHIP, FERMT3, MMP1, NRG3, TNFSF12, LCN2, TSC22D2, CXCR3, IFNA1, GPRC5A, ANKH, CST3, COL4A2, ADRB1, MTA1, UNC5A, JAG1, NTN1, FHIT, STAT3, LAMA4, PXN, SLC12A6, EGLN1, PGK1, ESR1, PTBP1, SLC39A4, ITGA7, HDGF, STC1, TIMELESS, RAVER2, PBRM1, GH1, LOC107987479, CDH2, RAD52, METTL13, MBL2, ADRB2, ACTN4, BRMS1, ALDH1A3, LRRC31, KIF13A, DRC4, RHBDF1, EXT1, BCL2L12, CXCL10, NRP1, AHI1, ANXA2, GSR, ACVR1, GMFG, SETD6, NLGN3, IL33, PON1, RFX4, ORAI1, CSPG4, HMGA1, TIE1, KDM5B, EFEMP1, RSU1, FNDC11, EMP3, KCNMA1, VCL, SSRP1, NRG1, PRPS1, RPL36, LIME1, PIK3R5, DSE, SP1, CREBBP, SOX2, CCDC196, CD274, SPRY4, WLS, CFL1, GSK3B, ADCY6, RUNX1, RUNX2, ERBB2, EDNRB, PEG3, SDC2, MMP7, GPX1, SPOCK1, RAB5A, TP53I3, KMT5A, CADM3, TGFBR2, EMC10, ADD3, ACTR2, DOCK4, PTPN2, PEBP4, PTRH2, AKAP6, LPAR3, SPTBN1, DKK3, PECAM1, PDE4C, RDH10, ITGB2, CYLD, FOXP1, STC2, FASLG, HAPLN2, ELAVL1, ATF2, CD59, PAX8, ATG4C, DOCK1, PPP3CC, VOPP1, RAB18, RNF2, TNF, DRD3, HYAL2, HNF1B, PTP4A3, TP53, STAT1, UTP6, INPP5K, H3-7, SESN2, DES, LNX1, BAP1, CCR8, TRIM31, COL5A1, THBS2, EIF4EBP1, ITGAL, HEATR1, GOLM1, INKA1, MNX1, MAGEA1, PRKCH, PNP, TNFRSF11A, MMP15, ROBO1, FANCF, CD74, HAX1, TRPV2, SACK1F, NEDD4, ASIC2, CUEDC2, RHOA, CDC20, MYH9, NLK, KDM6A, MARK4, ENO1, SOD1, TGIF2, CLIC4, SAPCD2, GRIN1, KIF23, SH3PXD2A, DNM3, GNRH1, KIAA0753, TMEM18, CDKN2A, RIGI, CLDN1, CADM2, FGF11, DTX3L, DDIT4, CCNA2, CNR1, PREP, LSS, GART, ACKR3, C1QBP, SOX7, BHLHE40, IL13, RXRG, DEPDC5, CACNG5, UPK3A, ABCG2, NFATC2, PTBP2, F2R, ANTXR2, KDM4C, NBPF1, SETD2, RND3, LAMB1, PDGFB, ITGB3, ASH2L, E2F1, EIF4E, SLC25A5, RRAS, VASN, DEFB4A, SPAAR, LGALS9, MAPK14, RAD51, NF2, EPHB2, HPX, WWP1, ICAM2, H3C4, FGF8, STK38L, PIK3R3, TSC2, BCL2L1, CBL, SERPINH1, WNT5A, NTF4, FSCN1, ICAM1, PDE10A, SERPINB1, PLXNB1, IL27, SNAI2, IL1RN, EP300, NME1, FBXO4, EDN1, CYP4F3, PPARGC1A, ATF5, GGCT, ATAD5, FOSL2, FGF3, TNFSF10, BTG2, CTAG1B, SPARC, DDX6, ADCY8, ZDHHC5, P2RY6, CYP1B1, AURKB, IRGM, CKAP2, DNAH2, DOCK5, SSTR1, PDCD5, MESD, SEMA4G, NR1H2, SMARCA2, GH2, SATB1, MASP1, NR3C1, BDKRB1, KISS1R, DHX34, PTPRJ, SDHC, CSF3R, TMEM47, H3C12, PPP1R9B, CCR3, MIIP, HIF1A, PROK2, EDN3, JUND, HDAC3, RACK1, PRKACG, COL4A6, CXCL5, LTBP2, IFITM3, CCR7, TMEM59, ATF3, ALB, CD40LG, ACTR3, PIWIL3, CCND3, SALL1, LHFPL3, ADA2, CDC25C, CDC25A, PTPA, S100A4, GMNN, RB1, PAX6, GRIN2B, ULK1, RBP3, POMGNT2, RGS4, HK2, COX7A2, STAT2, POU5F1, ITPRID2, NDRG2, CREB3L1, KLF10, NEO1, CDKN2C, MDK, GDF9, TNFRSF12A, SOX10, HES6, CMTM6, INSR, RPS6KA1, GPC6, FABP7, DDX1, TRAF1, LATS1, SLC22A2, ARID4B, TLR9, MOK, CXCR6, FRAT1, SERPINA3, NRP2, IL6, PCNA, ALOX5AP, SH2D1A, ID4, ADAR, THBS1, CTNNB1, SQSTM1, PLK1, TIGAR, NFIX, PSIP1, SLC6A3, PRDM10, ARHGDIA, ADAM8, E2F7, PIK3C2G, LAMA5, XRCC1, LGALS1, PDCD4, TNFSF9, CD24, ADCY3, TEFM, NES, NFIC, GEMIN2, XRCC4, XRCC5, MAP2K4, PRKACB, IL4, BCL2L2, WRN, PC, UBE2I, IGFBP1, AQP5, ZMYND10, EPHB6, KIF13B, HOXC10, PLXNA1, MYB, ERRFI1, NMI, RNF138, YAP1, TOP1, ITGAV, SOST, MDM2, GLUD2, SH3GL1, ATRX, CACYBP, PRKAA1, ING1, GFRA1, IRF7, RNF20, BMP2, TRIB1, FOXG1, TNFRSF9, KCNA2, AIF1, CAP1, TFDP1, LRRN1, ATG4D, CBY1, SIRT2, TNFAIP3, HTR2A, BNIP3L, SUPT7L, TTC12, PHLPP2, VGLL4, PIK3R1, TET2, LDHA, SALL4, FLT1, CD34, CLPTM1L, PAK1, NOTCH2, AGO2, MPG, CENATAC, NOS2, ULBP2, MEF2D, EFNB1, G6PD, LMF1, VEGFB, PLAU, HES1, FOXO4, ID1, NEK2, NUDT6, MYOD1, CDK4, ADAM19, LANCL2, MMP3, PSCA, SCNN1A, CCKBR, TRIM8, PSEN2, SOS2, TNFRSF11B, ERN1, NOTCH1, BCOR, STX1A, SLC30A9, BID, TUBA4B, CCNG1, SEMA3G, NOB1, BRD7, NOP2, ZFX, HCLS1, FAM120AOS, EN2, SERPINE2, LEP, GNAS, OSM, FYN, KRIT1, FRK, NUF2, BRCA2, PLAUR, ARAF, TYMS, DNMT3B, KDR, RHBDD1, TNKS, GSTP1, FGF4, IL10, KCNK12, CD276, MCUB, MTAP, ATR, ACVR1B, RPL36A, EVI2A, HSP90B1, ADM, CXCL8, FURIN, SPDYA, GJA1, GLUL, SNW1, SETBP1, MLH1, GSDMC, TUBB, TNC, RRAS2, XRRA1, COPS5, NOS1AP, TNFRSF6B, RAB34, CHEK2, PTGES, MMP14, BTK, VEGFD, ESRRA, ADI1, BRIP1, TEP1, FSTL1, REST, PFKFB2, ETV4, NGF, BIRC5, HSPG2, PPP5C, GRM1, FGF2, DDB2, TTC36, LRRC4, JAG2, SPRY1, PDE4D, DIAPH1, MECP2, SOX6, ITGA2, DAPK1, OXER1, MCRS1, CCT8, PCSK6, FOXC2, KITLG, TRAF7, ATG5, CACNA2D3, HSPA1A, PAK5, IDH2, ESM1, P2RY2, CYP2C18, POSTN, TGFB3, SEMA5A, AICDA, TRAF5, TRIM44, CTSL, CLEC11A, ARF6, GSTM1, ADGRB1, PLA2G6, ENO2, KDM4A, PDCD6IP, STOML3, PDGFRA, NCAM1, WTAP, KLF6, WRAP53, HGS, CARM1, MYBPC3, FOS, GLB1, CIC, NREP, ZNF143, GADD45A, RAP1GAP, HOXB7, RXRA, CRP, TERF2, DVL2, HGFAC, KDM5A, NMB, CPEB1, PTPN1, FGF5, SEMA4A, ABCC5, GLIPR2, EMP1, SLC39A9, RHEB, CHRNA3, ZFP36, MXI1, SEMA3B, H3C1, VEGFA, PSMB8, GBP3, FMOD, H3-3B, JRK, MBD3, PDCD1, MMP2, DNM2, SCT, HLA-DRB1, CSNK2A2, KIF21B, PDC, PPP2CA, TRPC1, FKBP1A, PINX1, SSTR4, BAX, ALOX15, BCL2, SIRT3, LHX6, KCNK9, MAP2K7, IGFBP7, ACOD1, ACSL4, FGF1, CTSB, CRYGB, NAB2, RIPK3, AKT1S1, RTN4, SMAD2, TGFB1, ITSN1, PVR, CHAF1A, PRMT1, RAC2, MAPKAPK2, PPP1CA, CD14, B4GALT5, GZMB, BAK1, CX3CR1, RDX, GUCY1B1, HLA-E, ABCB11, PRKAB1, SOD3, MLST8, LAMA3, NR2E1, AP1AR, CD93, AHR, CSF1R, GADD45G, SLC1A3, COL6A1, YBX1, FGF19, SEC61G, PTX3, NEK1, SLC38A1, TTBK2, CHGA, SCAPER, CALM3, CALD1, MSH2, NCOA3, SYP, USP1, RHOH, ABCC2, IFT25, POMC, SEPTIN14, ASIC1, MELK, STK4, SS18L1, NLRP3, CASP8, ITGA11, PARK7, PIK3C2B, RBBP6, AIFM1, HOXB9, FOSL1, FOLH1, RELA, HTR1A, PIK3CG, CASP10, WNT2, PRSS8, KMT2A, GDF2, GTF2IRD1, LASP1, ZBTB33, NUAK1, LGALS3, CDKN2B, H3C2, EHMT2, PPM1G, SLC7A7, MELTF, FBXO16, ULBP1, CA11, NTSR1, CRYGA, MAGED1, E2F3, RBBP5, BDKRB2, LHFPL6, RHOB, CD247, FBXO8, BATF2, CDKN1A, PSMD9, SERPINF1, HMBOX1, H3C6, NODAL, DVL1, CTNNA3, RECK, PLXNB2, PDIA3, TFPT, BCAR1, PHLPP1, CTBP2, NQO1, PDPK1, MRE11, HSF1, IER3, TACSTD2, WBP2, FGF22, SAGE1, IL1A, COL4A4, ANP32A, PRDM2, TNFRSF10D, CCL18, ATF7, BMPR1A, MAG, CNTN2, LGI1, ING4, AJAP1, AXIN1, EPB41, SMARCE1, CX3CL1, ATM, MKNK1, ABCB1, MLH3, PTGER1, ST6GAL1, LTBP1, DIXDC1, CCL22, TRIM28, CAMK2D, ESD, LRIG3, ENG, RBPJ, SDC1, PAQR3, SEMA3C, PHLDB1, SLAMF1, TRIM43B, MARCKS, NDRG1, CRLF3, METTL3, MAPK4, SOCS3, MTA2, SKIL, CAMK2G, GRIP2, ANGPTL2, HOXC6, TRAF6, G3BP1, CALML5, OLIG2, ITGB1, MTHFR, CDH8, PPARA, GNB1L, SHC4, MITF, SAE1, EPCAM, RASD1, FGF20, CD200, IL17A, DSPP, PRKN, BMP1, G6PC1, PHB1, SCAI, ABCC1, ANXA1, SPI1, DOK7, ENTPD1, CCR4, AKT1, IGFBP5, GNL3, SPRY2, RARB, PDGFC, ADARB1, PRKDC, RBBP7, GFAP, FGF21, FCGR3A, CD68, RND2, COL4A3, CXCL12, RPSA, PAX3, H3C13, MDM4, EPHA3, CA2, PIAS2, IFNG, SIRAL1, AP1B1, SLIT2, CASP7, MAP3K14, CYP1A1, KRT10, ANXA4, EGFR, POLB, EREG, RPTOR, BLM, HMGB2, DLL1, JUNB, GSTT1, TGFBI, ETS1, CAT, CD109, HSPA5, SLC39A11, ART1, CD82, SMAD7, ARHGEF16, RAB27A, CPE, LTA, NKX2-2, HTATIP2, SHC3, SHCBP1, CSF2, C2CD3, NTRK3, EPHA1, FOXM1, HTR2C, HOXB1, ANO1, CHEK1, ARHGEF26, CAMK1, SLC12A2, PGR, PIEZO1, FKBP5, MED1, HHLA2, TRPS1, USP22, KIF14, MAP4K4, ROCK2, CDKN1B, KLF2, FGFR2, PRDM1, PHF20, HIPK3, NKAP, MBD2, MGMT, CD1A, FLT3LG, MMP19, TGM2, PIK3CA, PPP1R13L, MTOR, PLA2G5, CAMK1D, LGR5, LDLR, BDH1, MAPK10, REV1, UBE2C, TNFRSF17, BPTF, HEATR3, ADGRB2, CPA4, TPD52, BAD, PDCD10, ROBO4, TTC4, MAPK13, XPC, SERPINB2, S100A8, CCL17, IL16, HBG2, BRWD1, DLL4, H3C15, CYP19A1, CXCL16, PPARGC1B, NSUN5, HDAC1, KLF4, ABCB4, IL1B, TUBG1, IGF1, EGLN3, CBX3, MAP1LC3A, ADRA2B, PDPN, CDK14, BAG3, GFER, PPBP, FOSB, CXCR4, LIG1, MAP2K2, TNIK, CSN1S1, CALML4, TAF1, IL18R1, FHL2, SMURF1, ADCY4, EPHB4, DMRTA1, CASP1, TRIM39, OXSR1, TNFRSF4, ODC1, PARP1, NRG2, UTRN, STK11, CFH, OGN, KLF5, NGFR, CAV2, CCL3, XPO1, USP9X, LZTS2, PLG, DNASE1L3, REG4, CDC42EP3, CAMKK2, WNT3A, CCDC82, PLPP3, IGF2, ARCN1, BCL2L11, RASA2, PNOC, APEX1, PRR5, FOXP3, MET, SOX5, LONP1, NPM1, PRDX1, KRT7, PRDX2, SSTR5, FLOT2, PTPN6, CD207, SRSF1, EPOR, RAB11FIP4, CLCN3, CRTAC1, FGF18, AREG, F3, ADAM10, BMP4, ACSL5, CMIP, AKR1C3

Column: DataSheet_3.xlsx-Sheet1-Unnamed_1
Caption: targets ( Figure 1B ). The RXLD-related GBM targets’ network ( Figure 2 ) (**Supplementary 3**)  Click here for additional data file
Genes (52): MTRR, FOXM1, PRPS1, CAMK4, CALML3, HOXB13, RXRG, CETN2, S100A8, MPO, CHN2, PRDX6, PTPRJ, RAC1, CDK2, PDPK1, IL6ST, CYP2R1, BRD7, EPHB2, SOD2, APP, FOLH1, PSIP1, CPSF4, ARHGEF7, DICER1, MERTK, TPK1, HSP90AA1, RUNX1T1, ZBTB16, E2F1, EP300, DAPK3, ACADVL, FKBP4, LSS, TP73, MDM2, MMAB, USF1, BTK, RGS18, INSR, MUC1, ECH1, NR1D2, KPNB1, ANXA1, TJP1, HOXB1

Column: DataSheet_5.xlsx-score1-Supplementary5_PPI_network_analysis_1st_network
Caption: and CCND1, which we speculated as representing core targets for RXLD in treating GBM (**Supplementary 5**)  Click here for additional data file
Genes (167): TERF2, RXRB, HMOX1, CYP2E1, RPA1, TUBG1, ITK, EZR, PDK2, IL10, F2, MMP1, CCL20, CAMK2A, GZMB, ALOX12, CNTN2, USF1, CYLD, ESR1, RPA3, MMP2, CDC42, GADD45A, CST3, DICER1, EPHA3, MAPK9, AXIN1, SKP2, SERPINC1, HDAC7, CD1A, ADSL, LIG1, PCNA, PTPRJ, NOTCH1, S100A6, SMARCA4, PPARA, MKI67, CTSB, EP300, POT1, BIRC5, PDE4D, MAOA, KDR, RPGRIP1L, ERBB2, FOXM1, KMT2A, SIRT3, C1QBP, CAT, MMP16, PDPK1, NHERF2, NUCLEOLIN, KPNB1, RXRG, MAPKAPK2, CTSD, IL6ST, CDK2, B2M, RPSA, CP, TNFRSF1A, RIGI, MDM2, SOD2, TOP2A, MAPK6, XRCC6, ZBTB16, NCAM1, THBS1, RCHY1, CBL, NOTCH2, XPO1, FABP7, NCOA3, MAP2K2, ME2, HBP1, BTK, EPHB2, TP73, CD1B, NF2, CCND1, HOXB1, PRKCQ, FGF1, PAX6, GSTP1, APEX1, SPON1, PNP, DEK, VWF, MAP2K6, RAC1, ALB, HBEGF, RAN, MMP9, CDK7, TOP1, SRSF1, HLA-DRB1, ARHGAP5, CACYBP, RARB, INSR, PTBP1, E2F1, MMP3, RHOC, PPARG, CHN2, ERBB4, POLB, IQGAP1, NT5C3A, EIF2S1, MAOB, NOS2, CDKN1B, WEE1, MMP14, BRD7, CCNE1, IGFBP1, MUTYH, UBE2I, CUL1, PRKCG, HDAC6, TP53, LPA, VEGFA, PRKCB, ERCC4, MUC1, MPO, EFNA1, DNMT1, ANXA1, PRDX6, HRAS, ESR2, CTNNB1, PAX8, PC, HSP90AA1, ADAM17, VEGFB, GART, PTPN13, APP, GSR, RWDD3, IGF1R

Column: DataSheet_5.xlsx-score2-Supplementary5_PPI_network_analysis_2nd_network
Caption: and CCND1, which we speculated as representing core targets for RXLD in treating GBM (**Supplementary 5**)  Click here for additional data file
Genes (51): RARB, IQGAP1, RAC1, CTNNB1, CUL1, CDK2, ERBB2, TP53, CDC42, HRAS, MMP2, APP, CBL, NCOA3, CCND1, VEGFA, BTK, F2, IGF1R, NOTCH1, EFNA1, PCNA, RPA1, EP300, GADD45A, PPARG, CTSD, SKP2, FOXM1, RPA3, KDR, MDM2, RCHY1, XPO1, ADAM17, MMP9, BIRC5, UBE2I, HSP90AA1, CDKN1B, AXIN1, CCNE1, HBEGF, MAPK9, B2M, ESR1, VWF, E2F1, ALB, THBS1, RHOC

Column: DataSheet_5.xlsx-score3-Supplementary5_PPI_network_analysis_3rd_network
Caption: and CCND1, which we speculated as representing core targets for RXLD in treating GBM (**Supplementary 5**)  Click here for additional data file
Genes (13): CDKN1B, CCND1, PCNA, EP300, VEGFA, CDK2, CUL1, CTNNB1, RAC1, HSP90AA1, UBE2I, TP53, ESR1

Column: DataSheet_8.xlsx-Sheet1-Unnamed_1
Caption: MAPK9, CCND1, and TP53 were core targets in this network ( Figure 5 ) (**Supplementary 8**)  Click here for additional data file
Genes (57): TP73, MAP2K2, CDKN1B, MDM2, CDK2, PDPK1, MAPK9, PTPN13, CUL1, VEGFA, CAMK4, CTSD, CAMK2A, CCND1, WEE1, INSR, GZMB, ERBB4, CCNE1, KDR, CTSB, HMOX1, E2F1, IRAK4, CDC42, HK2, CACYBP, THBS1, PRKCG, TNFRSF1A, CTNNB1, SKP2, CDK7, GADD45A, EIF2S1, FGF1, RCHY1, CALML3, PCNA, HRAS, SERPINB5, IGF1R, RAC1, MAPKAPK2, VEGFB, NOS2, PRKCB, TP53, HSP90AA1, AXIN1, ERBB2, VWF, FOXM1, BIRC5, MAP2K6, EP300, EFNA1

Column: DataSheet_4.xlsx-Sheet1-Unnamed_4; DataSheet_4.xlsx-Sheet1-Unnamed_5
Caption: Figure 1B . The RXLD-related GBM targets’ network ( Figure 2 ) (Supplementary 3, **4**)  Click here for additional data file
Genes (51): BTK, EPHB2, PTPRJ, APP, TPK1, MDM2, PRPS1, RUNX1T1, INSR, IL6ST, HSP90AA1, KPNB1, ZBTB16, CETN2, TJP1, E2F1, FKBP4, HOXB13, HOXB1, DAPK3, DICER1, ACADVL, PDPK1, SOD2, CDK2, CPSF4, NR1D2, MERTK, TP73, MMAB, FOXM1, RAC1, ANXA1, PSIP1, S100A8, RGS18, BRD7, MUC1, CAMK4, ARHGEF7, PRDX6, CALML3, USF1, CYP2R1, FOLH1, ECH1, MTRR, RXRG, LSS, MPO, EP300
